Source: Rummagene, which extracts columns of genes from supplementary tables. Genes are given as human symbols even where the study used another organism, and not in the table's order.

Genes (2005): FAM234A, CTSF, DNAJC9, CHST10, PTMS, MYL6, STMN1, CTSA, VCL, UBXN4, DPYSL2, RPIA, MEGF8, TMED3, KPNA4, ABHD14A, ROBO1, KIRREL1, PSMB4, NQO2, TBCB, FBN1, IGF2, NUTF2, AK1, SEMA3C, HSP90AB1, OGA, PA2G4, TPI1, NRP1, SRSF9, KPNA2, PSME3, ZNF428, CD99, VAPB, SRSF11, MAN1A1, NPTX1, SF3B3, UBR7, NUDT1, PPIL4, LDHA, TUBA1C, DRAP1, LRP11, DFFA, CNOT1, NCBP1, CFL1, CLTC, COL4A5, EFNB2, EIF3E, AMPD2, COL14A1, DYNC1LI1, TERF2IP, ARHGAP1, FSTL4, NDRG2, RPN2, PROCR, NT5DC1, NCR3LG1, APP, PSMD13, NIT2, STRAP, LARS1, NUP210, COL6A2, SF3A2, QSOX1, PCDH9, SGCE, PTGR2, SEC13, PLRG1, SPOCK3, MFAP2, THYN1, PGM1, DUT, ILKAP, GCLC, POLR2E, FAM20B, HYPK, ZFHX4, PLIN3, PABPC1, FN3KRP, HSP90AA1, PDCD5, CIRBP, HSPBP1, TSNAX, GET3, EFTUD2, TPST1, HLA-C, VBP1, CRTAC1, GMPS, CCT6A, ILF2, CD58, RPE, GCC2, NUCLEOLIN, EIF4A1, LNPEP, SCAF4, TMED2, PFDN6, RBM39, HNRNPR, APLP1, HNRNPD, UBE2E2, FSTL5, FLNC, TF, THUMPD1, TAB1, NUDT15, CRYZL1, NCDN, CSPG4, NDRG3, NAA25, PSMD3, EFNA1, CLIC1, H3-3A, PBK, VAT1, CDH1, CSE1L, TIMP2, COL26A1, POLA2, FLT4, MARCKSL1, PCDHGC3, SNRPA1, PPP1R8, LFNG, PTPRK, LRRC17, GRHPR, PPIH, UBE2S, CPSF3, UBA6, MON2, DNM1L, TIMP1, CASP3, CD276, SF3B1, UBE2H, RTN4RL2, CAPZB, ALDH7A1, PSMD14, PRSS23, PCDH10, HNRNPF, GANAB, PCOLCE, YWHAB, COL18A1, GOT2, TFPI, MTREX, CDC73, ARL2BP, ASF1A, SCG3, COTL1, CALD1, MELTF, PCSK5, ENO1, HNRNPU, DNM2, FGF21, BIN1, TMED4, BTF3, ALDOC, ZYX, SFPQ, IST1, UBE2O, GNPTG, ITIH5, ADAR, USP24, GTF2A2, PDIA4, CTSL, SEMA3E, VEGFC, FAT3, SEZ6L2, ARL3, LTBP1, SEMA6A, F11R, SEC23A, BCLAF1, PSMB1, CHORDC1, PDE12, BRCC3, POLR2H, HS6ST2, BABAM2, FUT8, HCFC1, IGSF8, PLS1, COLEC12, SNRPE, PRPF19, RDX, SDF2L1, IGFBP6, OLFM2, B4GALT7, EXOSC7, HNRNPDL, NENF, PSMD7, GPC4, ADGRB3, SARNP, RAE1, THOP1, DLL1, CD2AP, AP3D1, BMP7, RBBP9, CD109, EMILIN2, PDGFC, PGK1, CDC42, CLNS1A, ADAM22, MCMBP, WARS1, DCTPP1, SERPING1, CANX, PFDN2, GINS4, DPP9, TTLL12, DNAJB11, MESD, RPL32, PTPRU, CRLF3, SRA1, CAND1, LMAN2, GBE1, DHX36, UBE2L3, GDI1, LAMB2, PGGT1B, CAP1, PFN1, ATXN10, APMAP, MEAK7, HADH, HNRNPA2B1, CLIC4, ALDH1A2, VLDLR, SRSF3, EIF3F, EFEMP1, IGSF3, EIF3A, SAFB, LGALS3BP, GMFB, COL5A2, STX12, KYAT1, LMAN1, SLITRK3, SEPHS1, MAD2L1, SKP1, NME1, KIAA0319L, FH, RUVBL1, MANBA, DPYSL5, RPUSD2, TMPO, SUMO1, UROD, RPA1, NUDC, HSPB1, PRDX4, GLOD4, MAN2A1, P4HB, CPVL, SAE1, MCM6, ADD1, GALNT13, IL1RAP, NHLRC3, PRMT5, AAR2, EXTL2, SORT1, UBE2I, PSME1, U2AF2, CKMT1A, RBM10, KPNA1, MDH2, NPTXR, RPL17, HTRA3, PVR, GUK1, XPO1, APRT, AP2B1, YBX1, RABEPK, EIF3G, DAZAP1, RBBP5, DLK2, MIF, ACE, XPNPEP1, MOB4, OAT, VPS35, CAPNS1, TMEM132E, CSTF3, POMGNT1, COPE, SMS, LARP1, RTN4RL1, KREMEN1, ATP6AP1, SRPK1, APOE, PRDX5, HMCN1, PPP2R1A, PSMB2, SNRPD3, GSTM2, AGL, PDXK, MPST, CNTN1, USP14, RXYLT1, DDX21, SNRPA, RABGGTA, TBC1D4, YWHAQ, NOTCH1, VEGFA, NOLC1, PSMC2, TPP1, TXNDC5, DNAJC10, RAN, CRISPLD1, NCAN, SERPINB6, ARPC2, LANCL1, HMGN1, ENOPH1, IDI1, CPPED1, TXNL1, SEMA3F, CPSF2, DSC3, FTH1, CDK5RAP3, COPS6, PIN4, EIF3K, SCYL2, PAIP1, HMGB3, PIN1, ATIC, SNX6, HK2, IFNAR2, TTN, CDHR1, PPP1CB, CA11, PRPSAP2, IRGQ, COPS4, COCH, NELL1, SNRNP40, LMNA, GSK3A, NRP2, ADK, CSF1, NPLOC4, EFNA3, PSPC1, COPB2, CCAR2, FSTL1, TOMM70, C1QL1, RPL6, UFM1, COPS5, COPS7A, DPH5, PRCP, EEF1G, ZNF326, GGCT, NARS1, SSBP1, RAB2A, PPIL1, FUBP1, PMVK, OLFM1, NAA20, HSPA8, VIM, PGD, UBXN1, YWHAE, HS6ST3, PDCD4, PDE6D, G3BP2, AHCY, INHBA, DNAJA2, FKBP5, LZTFL1, RPS15A, SART3, CHST14, ST6GAL1, CS, FBN2, TWSG1, RTRAF, TWF1, CAPN1, BRD2, ADI1, SPARC, ERO1A, LRP2, ROR1, PTPN11, COPS7B, ROBO2, TSG101, UBA2, CBS, CDH2, DPYSL3, HSPE1, CTNNBL1, RECK, NEDD8, NIP7, CTSH, CACHD1, RPRD1B, UGP2, SYNE2, TOR1A, SDF4, KAZALD1, CLN5, SERPINB1, GAPVD1, CELSR2, GPC6, TTC4, SUPT5H, COPS3, NT5C, LSM1, TNPO2, ADH5, FGFR1, MANEA, IFT25, TRIM28, RAP1GDS1, GAS6, SMYD5, DHX9, HSPA4L, PRMT1, CTSD, DDX39A, NAA15, WBP11, PSMA6, DDX42, NBL1, ADPGK, NIT1, NUDT2, KPNA3, CIAPIN1, WDR5, HDDC2, MATR3, SBDS, SSU72, COPB1, PPP6R3, EXOSC4, WDR1, STAU1, AP2A1, LGI2, ITIH4, PPP6C, CORO1B, PCBP1, EIF4G2, LUC7L2, MCM5, CR2, SNX5, TOR1AIP2, OSBPL1A, POGLUT2, PAM, OLA1, SND1, PRKAR2A, GSN, MAN2A2, TGOLN2, MATN3, RPSA, GDF6, TCERG1, MACF1, CFB, EGFLAM, PRNP, PGAM1, PSPH, GINM1, NUBP1, C1QBP, FASN, MGAT2, HPX, AFDN, OTUB1, CBFB, UBE4A, UBA1, DBR1, HSPG2, PTGES3, GOLM1, HECTD1, AAMP, SAMHD1, QSOX2, CUL3, B3GALNT2, LAMP2, RNPEP, GAPDH, NAP1L1, PSMC6, KYAT3, SFRP1, NUP93, PKDCC, AP2M1, TXN2, HGS, DSG2, ASNS, HEBP1, JAKMIP3, QRICH1, RBBP4, GNS, SRRM1, SELENBP1, BASP1, SRRT, OGFOD3, MGAT4B, B4GALT1, LAMA5, GTF2I, STK26, GALNS, SRSF1, ADGRG6, PSIP1, ZPR1, ANP32E, B3GNT2, MSN, GRB2, ANG, DCBLD1, MAT2B, PGRMC1, SEMA3D, GLB1, SCPEP1, RPS12, GAS1, CHRD, MCAM, SUMF2, TPR, RNASE4, PLBD2, XPOT, TIPRL, DCXR, RAB21, APIP, AK2, CKAP5, CRABP2, RPL22, GNPNAT1, CCT3, CNN3, CANT1, ASPH, PPM1L, HK1, CPOX, EEF1A2, CLSTN3, USP9X, NUP50, MAPK1, ENAH, SDK1, PSMG1, C1GALT1C1, FUCA1, C1R, CTPS2, TBCA, BOLA2, PPA1, FKRP, BTF3L4, NOTCH3, DIS3, TYMS, FAHD1, EMILIN3, CSDE1, LAP3, GORASP2, ACOT7, PTER, NAP1L4, P3H1, SIAE, MRC2, TPD52, IGFBP4, B3GNT5, SLC3A2, GLG1, RPP40, NXN, HEXB, MET, STC1, KTN1, IDE, ATP6AP2, TES, HEBP2, LSM2, MAPK14, UCHL3, EIF4G1, ECHDC1, DHPS, HMGB2, CCT7, PPP1CA, F10, DSTN, ESD, PLCG1, WDHD1, SNX27, CHGA, RTCA, SPTBN1, SMU1, ACYP1, EPHB4, FKBP3, SRM, COPZ1, CAD, RBBP7, CA8, WDR12, OGFR, MARCKS, CD46, FLNB, BTD, RACK1, PROS1, CHMP1A, PTPN23, GYG1, RPA2, MRE11, EIF6, PCMT1, HNRNPC, PSMA3, CPD, MLEC, ACIN1, IPO11, ISOC1, IPO9, PEBP1, NSUN2, NAXE, SUSD5, MAPRE1, LOX, NUCB1, PDIA3, NOTCH2, PCDH1, XRCC6, PTPA, CLSTN2, PQBP1, GINS1, SERPINI1, NPEPPS, DPP3, DCTN1, FLRT3, CROCC, UBE2V1, MTR, SEC24C, GPHN, B3GAT3, TSR2, OSBP, ST3GAL6, C1orf56, PPP2R5D, TUBB8, MGAT1, USP7, B4GALT3, GSPT1, BPNT1, USO1, ARPC5, TSN, RRM2, APEH, GPC3, SRRM2, MCM4, SF3A1, CYCS, LRRC59, NHEJ1, FKBP1A, IGDCC3, LAMA4, SNRPD2, SHTN1, HNRNPK, PPT2, MAT2A, HNRNPH3, NRCAM, CTNNB1, COPS8, HAGH, PSMA1, POLA1, ADAM9, IGF2R, CD302, DRG1, CUL1, GGH, QPCT, POGLUT3, DCTN2, ADGRL1, ZFR, IGFBPL1, IGF2BP1, AP1M1, MGAT4A, GALNT4, TMEM25, NSF, CTTN, POLR2D, RPRD1A, LSM4, RCC2, ALDH9A1, CAPZA1, NPM1, IGBP1, NECTIN3, CASK, ANGPT1, ST3GAL1, ATXN2L, GSR, OXSR1, UBE2A, NRBP1, KIFBP, SPRING1, SF1, TNC, SNX1, SEMA7A, PSMA5, YTHDF2, CPSF6, PITHD1, HSPA4, STAM, CHST3, LRRC47, BAX, SHPK, PRMT3, FARSA, GLO1, EFNB1, LMNB2, PCNA, SUPT16H, B4GALT4, ADAM15, EEF1D, PRRC2C, C11orf68, CLTB, ENPP1, PMM2, RECQL, ATRN, FMR1, DSC2, LRP6, LSM8, FHL1, EIF3I, PYGL, COL2A1, SLC39A10, ADSL, ZC3H14, CYFIP1, CSTF1, GFPT1, HDAC1, SLK, TXNDC16, ABI1, METTL21A, ECPAS, UCHL5, SUB1, SYNCRIP, NAMPT, CHST12, SNX12, CCT2, PSMD11, NLGN2, BANF1, LOXL2, RFNG, NCAM1, TSPAN6, CUL4B, VPS25, STAMBP, SUPT6H, ST3GAL4, HDGFL2, XRCC5, XPO4, EIF2A, TRMT112, SWAP70, JPT1, CTNNA1, GPC2, CCT4, SAAL1, KIF5B, EML4, SPOCK1, PSAP, PCBP2, BZW2, LGMN, ALYREF, FADD, PLXDC2, TLL1, CBX5, CDK2, IL6ST, UBLCP1, DDR2, LUC7L3, DIAPH1, FREM2, G3BP1, UMPS, SHMT2, USP39, MCM7, HSPA13, GALM, VPS26A, SYNE1, MDH1, MPI, ATP6V1A, CNDP2, PSMB5, NUCB2, DTD1, GOLIM4, MTHFD1, ECE1, UNC5C, CST3, EIF4A2, BROX, ANTXR1, VWA1, DCHS1, ELP2, ADISSP, CHGB, EXOSC8, SPAG9, MANEAL, RIOX2, EPRS1, LZIC, EIF5, NCAPD2, HNRNPH2, AASDHPPT, PPAT, PCID2, KPNB1, GPS1, PRRC1, PRTG, UPF1, UBE2K, APPL1, MAN2B1, SNX2, SCFD1, NRXN3, PRDX1, FARSB, CHRDL1, LTBP2, NRN1, PCDH7, POLR2G, CMBL, LTBP3, PIR, CCNK, LCMT1, DDX6, RTN4R, EIF4H, EIF3J, LAMB1, GALNT18, RAB14, MMP11, SSB, EIF5B, ASRGL1, HSPD1, EIF2B1, MAN1B1, DPYSL4, CCN1, PSMB3, GCNT1, KHSRP, B2M, HSPH1, APOH, NMT1, EEF1B2, FBLN2, TIA1, TBCD, RPS2, NASP, SUGT1, ALCAM, STUB1, RTCB, DBNL, SEC23B, OGFOD1, TXNDC17, CAPZA2, ASS1, BOC, GASK1A, GALNT12, ARPC1B, LUM, CRKL, IDH1, PRPS1, ACTL6A, DDX23, TCOF1, NDRG1, BUB3, CWC27, PPP1R14B, RPA3, RNH1, CDH4, PRTFDC1, HDGF, GALNT10, PSAT1, KIAA1549, EIF3M, RPL12, ARCN1, PEA15, TNPO1, SERPINH1, FBXO22, EZR, KARS1, DCPS, NIF3L1, YWHAZ, USP15, CCDC80, FAM114A2, YWHAG, QDPR, ARHGDIA, OCRL, VAMP7, HSPA5, MOCS2, GSS, GSTP1, ALDOA, RPS7, NELL2, UBQLN2, RSU1, ECI1, GALNT6, SERPINF1, RARS1, LRRFIP1, SCLY, API5, UNC45A, HDAC2, EIF2B2, CCT8, LSM3, GALC, CILP2, LYPLAL1, TMEFF1, SUCO, GALNT1, GINS3, MMP2, EPHA5, CTSZ, ZNF24, PSMD10, CELSR1, RANBP2, PXDN, ACLY, MAP4, RMDN3, TGFB1, ELOB, CDON, QNG1, PBDC1, CTBP2, NDST2, VASN, HEXA, PDCD6IP, TUBB, FGFR4, SMC4, RNPS1, GNL1, HLA-B, IGFBP7, AIMP1, OSGEP, MOGS, EDC4, RNF113A, PYGB, PHPT1, PSMD1, CHST6, EPHB2, ANP32B, VTA1, STIP1, ICAM5, PAPSS1, AMOT, IRF3, EIF4A3, CD59, PM20D2, BAG6, YARS1, LRP8, FAM50A, MRTO4, HPRT1, SMPDL3A, NLGN1, EIF4E, SEMA4B, HDHD2, ZNF207, RPL30, NDUFAB1, GTF2F1, CHST11, OSTF1, SORL1, GRWD1, FERMT2, SELENOP, TFG, TSLIG1, ADSS2, COL1A1, G6PD, TXNDC12, PLOD2, CFL2, LAMA1, TUBB4B, GPI, PLA2G7, EIF3D, ACTN1, CCDC25, ENO2, ATG3, EEF2, NUP37, GTF2F2, HNRNPL, ETF1, ARPC1A, MDK, CHID1, RAD23A, PSMD9, BZW1, CWF19L1, TBC1D15, PLD3, TBC1D13, STC2, BCAM, GON7, UBFD1, NPC2, SCRN3, GLCE, CLINT1, TENM3, GXYLT1, CRELD1, PCNP, RABGGTB, COPA, CLASP1, VARS1, MCM2, RPP30, ACBD3, TPD52L2, ANKFY1, PAIP2, EPB41L2, VCAN, PPWD1, FKBP10, ARPC4, SULF1, NEU1, ACO2, HEATR3, NPTX2, PPIC, CFI, PHGDH, FNDC1, HMGA1, VEGFB, CDV3, LRRC4B, VAPA, BLMH, ABRAXAS2, CAPRIN1, DDI2, BLVRA, BMP3, CFAP298, GDI2, GALNT7, FTO, PTPRS, PRKCSH, EXT1, THTPA, GGPS1, MOV10, CUTA, SEC24B, YWHAH, RPLP1, TXN, LRATD2, THRAP3, CASC3, BID, TXNRD1, UCHL1, EIF2S2, GPLD1, MYH9, CD9, RBM25, TPST2, NPM3, RPL29, AIP, TGFBR3, PFAS, SGTA, NCKAP1, CALR, FN1, PAK1, ALDH16A1, PDLIM1, B4GALNT3, AKAP8L, DLG1, CRK, CHMP4A, ADGRL3, GMPR2, SLITRK5, PRDX3, PTK7, DTYMK, ATP6V1H, DR1, UBE2M, RPL19, CFDP1, VAC14, GRN, MTAP, CBX3, TBCE, SLC39A6, COL4A2, MCTS1, PSMA4, CMPK1, ADAM23, PSMA7, NDST1, DNAJC8, AP3B1, TNFRSF21, FRAS1, CDK6, GDF11, MTPN, CTH, AKR1A1, PLS3, XYLT2, GCSH, COPG2, ADAMTS8, ATP5F1B, FEN1, SRPX, PRDX6, SPON1, WDR82, GM2A, DDX17, NID1, CARM1, ADAM17, PDXP, COL6A1, TLN1, PDGFRL, EPHA4, CTPS1, DCUN1D5, PRPF4, LIPA, RBM8A, ARPIN, DCBLD2, GNPDA1, B3GALNT1, MAP2K1, NECTIN2, DDAH1, ENTPD6, RCN1, PLAA, PGLS, PAICS, HAPLN3, IPO4, AKR1B1, MIA3, HSPA14, GSTM3, H4C1, NAE1, SRSF7, DYNC1I2, CCT5, CHD4, PLOD1, LSM7, PSMC3, VPS29, RAB7A, PRPS2, GSTO1, KDM1A, GLA, LSM6, NONO, DENR, SH3BGRL, UAP1, RANBP3, SEC24D, FURIN, RPL3, PCOLCE2, LRRC40, EPHA7, ISM2, HYOU1, NIBAN2, VPS45, DYNC1H1, COPS2, CXCL16, RAC1, SORD, POMK, PCSK6, IGFBP2, AGRN, MYDGF, FUCA2, PFDN5, PPP1R7, HDLBP, PTN, CERT1, PTPRG, PGP, TGFB2, TSLIG3B, RPS3A, PARP1, CDKN2A, ASMTL, CA12, FAIM, PRDX2, RCC1, NICOL1, AHSA1, EIF3B, PTPRJ, ERP44, CSTB, NAGLU, LINGO1, LACTB2, BPNT2, EGLN1, ITM2B, PTBP1, SRSF2, BCCIP, ABRACL, LASP1, PPA2, OAF, LTBP4, JAG1, SMOC1, GLUL, HMGN2, AKAP12, NT5C2, RANGAP1, NACA, CALU, TRAP1, SDCBP, NEO1, PTBP2, XRN2, TPT1, PPP1CC, HS6ST1, ACTR2, CNBP, PAPLN, SLC4A1AP, GCFC2, PABPN1, ACAT2, TRMT1, PODXL2, CHAF1B, PWP1, HNRNPAB, SRP9, METAP2, NUMA1, PAK2, PTMA, NECTIN1, AP2A2, UBA3, PGM3, DNAAF5, NUDCD3, TRIP10, U2SURP, LANCL2, FKBP4, GALK1, RPS20, BABAM1, CZIB, TCEA1, TKT, PSMD4, FKBP14, PPP4C, CTSV, PSMG2, JAM3, PPP4R2, APEX1, PLOD3, SLIT2, DNAJA1, YKT6, PREPL, SERPINE2, PCDH20, CYRIB, CACYBP, DCUN1D1, TATDN1, NCAPG, HMGCS1, IAH1, ZRANB2, CHPF, STRBP, XYLT1, FAM3C, CAST, PLA2G15, BLVRB, PPME1, METAP1, EPS15L1, DLD, FAF1, VPS4B, GCLM, PSMD2, NHERF1, HTATSF1, TENM1, HARS1, FUS, SH3GL1, OS9, PSMA2, TAGLN2, ERH, HINT1, ATG7, CLU, GAA, NUDT21, TYRO3, ADRM1, NT5C3B, PPIA, FAM3A, SETD7, SDC4, NUDCD1, CLSTN1, CNPY2, CRYZ, MOXD1, RAD23B, GLMN, ARIH2, UTP25, SNRPD1, FAM20C, CKB, WDR44, NAA50, LDHB, PPP5C, CRTAP, SLC38A10, HMGN5, TCP1, COL5A1, PDAP1, UGDH, NUDT5, RANBP1, DAG1, WDR48, PEPD, GFM2, EIF4B, UBQLN1, FABP5, LDLR, PAXX, HUWE1, CDC37, ELOC, ABHD14B, TTC1, TIAL1, BKGD, SMC2, FAT1, HTRA1, HNRNPA3, COPG1, CARHSP1, GLUD1, ACP1, PCBD1, SCRN1, PPM1B, NFASC, OSMR, LMNB1, PPP4R3A, SERBP1, LYPLA1, CAPN2, FAH, SF3A3, NID2, MBTPS1, UBE2G1, MATN2, SEC24A, MRI1, RNASEH2A, DEK, BCHE, RPL27, RUVBL2, ACO1, ACTG1, GABARAPL2, NUDT3, MAPRE2, SDK2, UFD1, PUS7, ELAVL1, TXNL4A, NLE1, DDX39B, VNN1, TNFRSF10B, SSRP1, HACD3, NAA10, PDGFA, NPNT, BMP1, PUF60, COL3A1, CBR1, PNP, USP5, RNASET2, NLN, CUL2, UBE2T, LRP1, ACTR3, PPCS, LAMC1, CLTA, PREP, CAB39, SKIC8, TLE3, TARDBP, PLAT, SNX3, HMGB1, PLTP, FBLN5, ANP32A, DKK3, BAG5, FNTB, MACROH2A1, PAPOLA, PGF, PKM, SNRNP200, ULBP3, PABPC4, EMG1, AKR7A2, IARS2, ISM1, SOD1, EHD1, EIF2S1, PRCC, CADM4, EXOSC2, GINS2, DIABLO, IARS1, CHMP5, HIKESHI, NUCKS1, VCP, IPO5, PPP3CA, PSMC5, RPL35, ME1, USP10, BSG, EXOSC9, PPP2R2A, PSME2, CTSC, BMP2, RPL10A, TTC13, SULF2, MAP1B, KCTD12, DDX5, FNTA, GPC1, EWSR1, AP1S2, AP1B1, SIL1, FLNA, NDNF, SYAP1, FSCN1, PPT1, CUTC, NSFL1C, SPTAN1, LCP1, SEC31A, RRM1, CD81, IGFBP5, GOT1, PUDP, ERP29, TIGAR, PLXNB2, XPO6, PSMB6, TARS1, WDR77, ITPA, GART, PSMC1, SEMA3G, TWF2, CHAC2, UBAP2L, FGFR3, PDIA6, UFC1, RPL5, MINPP1, PSMD6, PTGFRN, GLRX3, MEGF10, ARIH1, DCPH1, TPM4, CFAP20, UBE2Z, PLPBP, EIF3L, DNAJB1, RPS28, MYG1, ENSA, DNASE2, ENPP2, TOR1B, PICALM, PSMC4, PPID, XPO5, CREG1, PNPO, HNRNPH1, DBN1, RBP1, PFN2, TPMT, BCL2L13, C1QTNF3, CARS1, SYMPK, ATP6V1B2, SPTBN5, RPS3, MCM3, UBA5, ADAM10, IWS1, MYH10, TPM3, SLIT3, SUMO2, XXYLT1, NRDC, DHX15, CD55, MAN1A2, NANS, FKBP2, CA2, TFRC, IFI30, MDC1, LSM5, B4GAT1, PPM1F, CADM1, KHDRBS1, DNPH1, GBA1, ACTR1A, PPM1G, MVD, SOD2, PTPRF, XRCC1, RBM3, APLP2, HMBS, DDB1, ELAC2, PAFAH1B3, UXS1, ACP6, CTSB, SPC25, CORO1C, DARS1, DPY30, GAMT, GGA1, PSMD12, TALDO1, ADGRL2, LSR, PSMB7, FDPS, TNPO3, EIF3H, AARS1, CHSY3, CBX1, MEMO1, THOC3, NCOA5, IMPDH2, IQGAP1, CCDC124, UQCRH, SF3B4, IMPA1, RAB1A, SEMA3A, EDF1, ADAMTS1, HNRNPM, PAFAH1B1, SEMA4C, NAPA, DNAJC3, RBM12, STXBP2, MFGE8, CTBS, ISYNA1, DDX1, HPF1, UGGT1, MGAT5, NFYC, COL4A1, PRKAR1A, ICOSLG, TRA2B, REXO2, MAGOHB, TKFC, PAFAH1B2, ADPRS, SDC2, EFNA5, BCAT1, ECHS1, HIBCH, DFFB, RCN2, GALNT2, ASAH1, SVEP1, PITPNB, CCAR1, RPS21, RPS16, HAT1, ACTN4, CUL5, EXT2, YBX3, LTA4H, CIAO1, LAMP1, PGM2, FAM171A1, AP1G1, PARK7, MANF, IPO7, EPHA6, PTPRD, FBLN1, GBF1, HSP90B1, AKT1S1, PITPNA, PDCL3, PTX3, HMOX2, RPL23, IFT27, SMARCC1, PPIB, B3GALT6, NHLRC2, METRNL, RO60, GMPPB, GALNT16, HSPA9, ATF6B, RPLP2, SF3B2, ILF3, MAPK9, PACSIN2, TMEM132A, TAF15, MINDY3, DNMT1, CPE, SET, AIFM1
Column: mmc2.xlsx-Table_S3-Unnamed_3

Paper: PMC12927314
